Paper: PMC9592555
Source: Rummagene, which extracts columns of genes from supplementary tables. Genes are given as human symbols even where the study used another organism, and not in the table's order.

Column: 10038_2022_1066_MOESM1_ESM.docx-0-Gene
Caption: 98%, 97% of the targeted bases for the 227 genes related to HL (Table **S1**)  Supplementary Figures and Tables
Genes (217): ABCD1, ABHD12, ACTG1, ADCY1, ADGRV1, AIFM1, ALMS1, ALX3, ALX4, ANKH, ATP2B2, ATP6V1B1, ATP6V1B2, BCAP31, BCS1L, BSND, CABP2, CCDC50, CD151, CDH23, CEACAM16, CHD7, CHM, CIB2, CISD2, CLCN7, CLCNKA, CLCNKB, CLDN14, CLIC5, CLPP, CLRN1, COCH, COL11A1, COL11A2, COL1A1, COL2A1, COL4A3, COL4A4, COL4A5, COL4A6, COL9A1, COL9A2, COLEC11, COQ6, CRYM, DCAF17, DCDC2, DHODH, DIABLO, DIAPH1, DIAPH3, DNAJC3, DNMT1, DSPP, ECM1, EDN3, EDNRB, ELMOD3, EPS8, ERCC3, ESPN, ESRRB, EYA1, EYA4, FGF10, FGF3, FGFR1, FGFR2, FGFR3, FLNA, FOXC1, FOXI1, FRAS1, FREM2, GALE, GATA3, GJA1, GJB2, GJB6, GRIP1, GRXCR1, GRXCR2, GSDME, HARS1, HARS2, HGF, HMX1, HOMER2, HOXA2, HSD17B4, IARS2, IFNLR1, IGF1, ILDR1, KARS1, KCNE1, KCNJ10, KCNQ1, KCNQ4, KITLG, LARS2, LHFPL5, LHX3, LOXHD1, LRP2, LRP5, LRTOMT, MARVELD2, MASP1, MED12, MET, MGP, MITF, MSRB3, MYH14, MYH9, MYO15A, MYO1A, MYO3A, MYO6, MYO7A, NDP, NF1, NF2, NLRP3, NOTCH2, OSBPL2, OSTM1, OTOA, OTOF, OTOG, OTOGL, P2RX2, PAX3, PCDH15, PDSS1, PDZD7, PEX1, PEX7, PHYH, PITX2, PJVK, PLEKHM1, PLOD1, PLOD3, PMP22, PNPT1, POLD1, POLR1C, POLR1D, POU3F4, POU4F3, PRPS1, PRRX1, PTPN11, PTPRQ, RDX, RECQL4, RIPOR2, RMND1, S1PR2, SALL1, SALL4, SEMA3E, SERAC1, SERPINB6, SF3B4, SIX1, SIX5, SLC17A8, SLC26A4, SLC26A5, SLC33A1, SLC4A11, SLITRK6, SMPX, SNAI2, SNX10, SOST, SOX10, SOX9, SQSTM1, SYNE4, TBC1D24, TBX1, TBX22, TCIRG1, TCOF1, TCTN3, TECTA, TFAP2A, TGFB1, TIMM8A, TJP2, TMC1, TMIE, TMPRSS3, TNC, TNFRSF11A, TNFRSF11B, TNFSF11, TP63, TPRN, TRIOBP, TRMU, TSHZ1, TSPEAR, TWIST1, TWNK, TYR, USH1C, USH1G, USH2A, WFS1, WHRN, ZNF687

Column: 10038_2022_1066_MOESM1_ESM.docx-0-Loci
Caption: 98%, 97% of the targeted bases for the 227 genes related to HL (Table **S1**)  Supplementary Figures and Tables
Genes (87): ADCY1, ADGRV1, AIFM1, BSND, CABP2, CCDC50, CEACAM16, CIB2, CLDN14, CLIC5, CLRN1, COCH, COL2A1, COL4A6, COL9A1, COL9A2, CRYM, DCDC2, DIABLO, DIAPH1, EDN3, EDNRB, ELMOD3, ESPN, EYA4, GJB3, GPSM2, GRHL2, GRXCR1, GRXCR2, GSDME, HARS1, HARS2, HGF, HSD17B4, ILDR1, KARS1, KCNE1, KCNQ1, KCNQ4, KITLG, LARS2, LOXHD1, LRTOMT, MARVELD2, MET, MITF, MSRB3, MYH14, MYH9, MYO15A, MYO3A, NLRP3, OSBPL2, OTOA, OTOF, OTOG, P2RX2, PAX3, PDZD7, PJVK, PNPT1, POU3F4, POU4F3, PRPS1, PTPRQ, RDX, RIPOR2, S1PR2, SERPINB6, SIX5, SLC17A8, SLC26A4, SLC26A5, SMPX, SNAI2, STRC, SYNE4, TCOF1, TJP2, TNC, TPRN, TRIOBP, TSPEAR, TWNK, USH1G, USH2A

Column: 10038_2022_1066_MOESM1_ESM.docx-4-Gene
Caption: 98%, 97% of the targeted bases for the 227 genes related to HL (Table **S1**)  Supplementary Figures and Tables
Genes (32): CDH23, CHD7, CLRN1, COL4A3, EYA1, EYA4, GATA3, GSDME, LARS2, LOXHD1, MITF, MYH14, MYH9, MYO15A, MYO3A, MYO6, MYO7A, OTOA, OTOF, PAX3, PCDH15, PJVK, POU3F4, PTPN11, SMPX, TIMM8A, TMC1, TMIE, TMPRSS3, TRIOBP, USH2A, WFS1

Column: 10038_2022_1066_MOESM1_ESM.docx-5-Gene
Caption: 98%, 97% of the targeted bases for the 227 genes related to HL (Table **S1**)  Supplementary Figures and Tables
Genes (24): ADGRV1, CDH23, GJB2, HARS2, LARS2, LHFPL5, LOXHD1, MSRB3, MYH9, MYO15A, MYO7A, OTOA, OTOG, P2RX2, PCDH15, PJVK, POU4F3, RECQL4, SLC26A4, TBC1D24, TMC1, TMPRSS3, TNC, USH2A

Column: 10038_2022_Article_1066.nxml--Gene
Caption: Then, 3**2**  The syndromic HL detected in this studySLC26A4CHD7COL4A3EYA1GATA3LARS2MITFPAX3PTPN11TIMM8A
Genes (10): CHD7, COL4A3, EYA1, GATA3, LARS2, MITF, PAX3, PTPN11, SLC26A4, TIMM8A
